Paper: PMC11166962
Source: Rummagene, which extracts columns of genes from supplementary tables. Genes are given as human symbols even where the study used another organism, and not in the table's order.

Column: 41398_2024_Article_2968.nxml-Table_1-HGNC_gene_name
Genes (25): CR1, ZNF284, CR2, GMPPB, IL17RC, AREL1, CEACAM19, KCND3, NPR3, ZSCAN31, PCDHA7, MRPL39, PCDHA13, GSDME, MUC6, CHRNA2, NR4A2, SMAD4, AMT, SPPL3, SRA1, PCDHA10, DSTYK, AFF3, PCDHA8

Column: 41398_2024_2968_MOESM5_ESM.xlsx-Sheet1-Unnamed_8
Genes (69): TEX14, HBEGF, MRPL39, TSBP1, APOC1, SPMAP2, TCF19, PFDN1, VEZF1, ZNF404, CYSTM1, ARHGAP45, CR1, MUC6, TMEM80, EGLN1, DPY19L1, GRIN3B, MUC3A, POLR2E, ZNF230, MS4A4A, PCDHA13, MICA, PCDHA8, CRELD1, ZNF221, EED, TRIM37, VHL, PICALM, SAPCD1, GHRL, PCDHA7, CYP21A2, JAM2, HLA-DQB2, SCARA3, PCDHA10, APOC2, FANCD2, IL17RC, HLA-DOB, CEACAM19, MUC12, FAM167A, MS4A4E, PVR, ZNF155, UPK3BL2, DISC1, GEN1, CCDC25, ZNF284, NECTIN2, CIDEC, CNN2, SRA1, C4B, VWA7, GNPAT, GPR17, EMC3, ZNF224, RASA4, ST6GAL2, SHISA2, BCAM, CR2

Column: 41398_2024_2968_MOESM6_ESM.xlsx-Sheet1-Unnamed_8
Genes (276): DTWD1, CCDC175, GSTM1, SYNPR, PEBP1, NICN1, SLC5A9, GSTM4, ETAA1, FAHD2B, AREL1, NOL6, SLC22A14, SLC12A5, SNAP47, CHMP3, PCDHB16, LIN28B, PROX2, THSD7A, HOMER1, LXN, ZKSCAN7, PLEKHB1, RAB27B, PLGLB1, IST1, DDX27, VRK2, OSBPL3, SORCS3, PCDHB10, ANKRD18B, GRK4, ACADS, TNFRSF13C, CENPM, WBP2NL, TMEM161B, HARS2, ZCCHC4, NEGR1, VGLL4, ZSCAN9, NUDT2, COQ5, GSDME, ASCC3, BTN3A3, ST3GAL6, CFHR4, SAMD5, CD40, PCARE, PCDHA13, ZNF391, FAM178B, SYNE2, PDCD5, LYSMD4, CLDN25, MRPL48, PCDHA4, C12orf43, TRIM26, LIPT2, IPO11, MAPK12, NPIPB4, CDSN, SLC43A1, ZDHHC5, KIAA1143, ITGA11, MYO18A, H4C11, CCDC68, PMFBP1, LMO3, ESR2, TRMT61A, LDLRAD3, ATP13A5, RNF26, CTNND1, PCDHA11, ZSCAN23, ANKK1, AKR1C1, SF3B1, TMCO6, OSTM1, SMIM35, CSDC2, SLC25A17, HPR, H4C2, PCDHA7, AMT, OR2H2, SHISA5, B3GLCT, ITPRIPL1, IGFBP3, H4C12, CARD19, WDR6, CCNE1, XRCC3, GATC, ZNF19, L3MBTL2, FAM120AOS, FBXL4, AKR1C2, RERE, BTN2A2, RPP21, CCBE1, TMEM33, CYP7B1, ANKRD27, SPPL3, FAM227B, ADRA2B, ATG7, NPIPB5, ATXN7L2, OPA1, TTC32, RANGAP1, PCDHA8, POLR3H, DYNLL1, ARL4A, STUM, ZNFX1, RARRES1, SPMIP4, PGBD1, PRKAR2A, DCC, DALRD3, CCDC122, CCND2, ZNF322, ZSCAN31, RPS6KL1, PCDHA3, OTOA, SMC4, NDUFA2, MTHFD1, KLHDC8B, CDH9, PCDHB9, H3C6, SRA1, AQP7, DRC12, PCDHB14, MAPK11, AK8, DYNAP, CYP2D6, NCKIPSD, ZNF502, PCDHA9, LPIN3, PCDHA2, HACE1, SELENOO, HMGN4, ZNF197, AMIGO1, FBXO10, TRIAP1, BEND4, RAB3B, LRFN5, PSRC1, PCDHB5, BTN2A1, UNC119B, CALML4, PCDHB7, POP5, MICA, BTN3A1, CASP4, NPFFR2, MEI1, TDRD9, CD8A, ZNF660, ZNF445, P4HTM, CYB561D1, CHADL, ZC3H7B, PCDHAC1, ZMAT2, RBM6, SLC7A9, SLC30A9, ZHX3, SRP19, AQP3, ZNF184, LACC1, SPATA2, RASSF9, EIF2B2, POLI, C16orf95, TANC1, CDC42BPA, DYNLT5, LINGO1, ECE2, ZKSCAN4, ZNF852, CPM, LY75, SUSD3, UCP2, BTN3A2, LHX9, PCDHA10, PCDHGB2, ATP13A4, STAU1, DENND1A, KLF6, DCAF4L1, SNX32, GFM1, TUBGCP6, RAB3IL1, FADS1, RHPN2, CD14, H2BC5, VARS2, SPINT4, ARFGEF2, AKR1E2, IK, ZNF165, NET1, MARVELD3, MCHR1, ASB13, ZNF501, GMPPB, ZKSCAN3, HDAC10, KCNK7, BAIAP2, PAPPA2, FEM1B, TIMM10, SYT4, POM121L2, MRPL35, BNC2, FGF6, MLH3, WDR35, FGF7, PCDHA12, ZSCAN26, IMMT, CSE1L, SLC45A1, PSORS1C1

Column: 41398_2024_2968_MOESM7_ESM.xlsx-Sheet1-Unnamed_8
Genes (38): TBX5, PGAP3, NPR3, DSTYK, MAOA, LAMP2, PTHLH, NKX2-1, KCNH5, HNF4A, CTNNA2, SMAD4, HDAC4, ROGDI, ARHGEF9, CCNO, CHRNA2, GK, CIT, UPF1, TUBA8, CEP41, SYT1, CHUK, ITPR1, KIT, IARS2, RSPO2, TBCD, SMARCA4, STAR, CHM, SLC24A4, STT3B, NR4A2, KCND3, MSL3, OCRL

Column: 41398_2024_2968_MOESM8_ESM.xlsx-Sheet1-Table_S4_Detailed_overview_of_the_modules_presented_in_figure_S1_including_gene_lists_and_their_enriched_pathways
Genes (1382): PDE2A, MSI2, ANKUB1, PHYHIP, UBA52, MOSPD2, LAMTOR5, IER2, BEST4, C3AR1, APBB1IP, ZNRF3, ATP13A4, NDUFS6, NDUFS8, IFI30, ANP32B, FAXDC2, AMER3, MYL6B, PDE1C, FRMD4B, LRTM2, DRC9, FMNL2, SLC48A1, CLU, PACC1, LIPA, LRRC9, LAMP2, MAP3K19, SPTBN2, ACOT11, TTBK1, KCNA3, VAPA, FLRT3, HLA-DPA1, TRIM41, SH3PXD2A, ARF3, CMKLR1, NDUFB3, WDR93, SLC4A10, LHFPL4, NR4A2, PRSS35, POLR2L, CDH9, GABRG2, CENPB, TMT1A, EMX1, TMEM35A, LAMTOR4, NCEH1, S100A11, ATF3, CFAP46, CUTA, C19orf53, RPAP3, CFAP58, GABRA1, NRXN2, WDR38, DIP2B, KCNT1, PLPP3, ARHGEF37, DEF6, C1orf162, MOBP, CACNA1E, UGT8, TMEM47, PIANP, ADCYAP1R1, SLC44A1, CFAP43, KCNQ1, SUSD4, CYFIP2, SYNGR2, QKI, RNASET2, HCST, RHOU, NDUFA1, CFAP126, RASGRP3, CAND1, TLR6, ENC1, GJA1, WNK1, DISP2, PALD1, GLRB, CPNE4, DRC3, TGFBR1, ERBB3, GLDN, RNF141, RIOK3, ELOB, LLGL1, RNF7, KCNAB1, TMEM167B, ERMN, SSTR3, DAG1, NINJ2, RTRAF, PCSK6, PAK3, FCGR2A, MICAL2, MNS1, PHF24, C1QB, FNBP1, AMIGO1, MRPL14, ATXN10, ODAD1, PHYHD1, OLFM3, BTK, SLC15A2, WASL, SYT4, NTRK2, RGS7, MOAP1, KCTD16, HPGDS, COL9A2, DYNLRB2, SLC1A5, MYT1L, STAB1, MDH1, FGFR2, SOD1, PSMB10, RSPH4A, AMOTL2, TMC7, CREB5, ID4, CD4, TMEM144, MAP4K4, DNAH17, CAMKV, ARF1, SLC25A3, SNX32, CCDC170, KEL, GOLIM4, WDR47, RUNX1, DNAAF3, TNS3, MYO1D, PRAM1, SGMS1, SIPA1L1, SELENBP1, HOATZ, LHPP, PHF10, BCAS1, NPAS4, NEXMIF, HLA-DOA, EDNRB, NCKAP1, DRC1, BTG2, CFAP157, SLC18B1, ZMAT2, GJB1, SPTLC2, EFHD1, AAGAB, L1CAM, SLC12A5, DMRTC1B, CUEDC2, CFAP100, PLEKHH1, CFAP65, SLC47A2, FGFRL1, AGBL2, SYT5, KCNQ2, RPL24, NDUFC1, COX7B, SCN8A, TMEM67, CCDC175, TAF6, PAPLN, MS4A6A, GAL3ST1, CFAP54, DLEC1, COX8A, AVL9, DLG4, CFAP300, CCDC60, SLC44A3, DNM1, TYROBP, PSMB6, PRR18, MAST1, DAGLA, TRIM59, CARNS1, COX4I1, SEMA6B, DENND1A, ATP10B, NEK5, PPIA, KDM3B, BLOC1S1, LACC1, CD68, REEP3, TFEB, OTX1, MAK, PNMA3, PREX1, LPAR1, SOS2, AIF1, HAMP, COX7A2, MAF, ARHGEF26, GPRASP2, DOCK5, B4GAT1, KIF5B, GM2A, YWHAH, FCER1G, GABRB3, PIK3R5, SMOX, PRR5L, HPCAL4, VRK2, PTAFR, ZNF621, SSTR2, CPEB3, STOML3, SYK, PPP3CB, KIF1C, NEFL, OLFML3, CD300A, NAPB, SMIM43, BABAM1, MERTK, ADAP2, PTPN5, PCMT1, SASH3, SEZ6L2, RPS21, PIK3AP1, EVI2B, CYBRD1, MAST3, PRRT2, MOB3B, EIF3K, WIPF1, COBL, RHBDF2, ROMO1, DNAH2, CFAP70, KCND3, SYT7, SHANK3, NPM2, CPNE9, CX3CR1, ZDHHC9, CFAP299, RASAL3, FAM124A, CKMT1B, PNMA2, PLAAT3, ZNF474, ZHX3, ADRA1D, PPM1E, DTHD1, AMOT, HLA-DRA, HPRT1, SV2A, KCNIP2, CNGB1, TSPAN18, UCHL1, PAQR6, RIMBP2, LAMTOR2, ATP5PD, ADGRD2, LCP2, BBS2, KCNA2, LPAR5, ZNF536, SLC7A11, ARHGEF9, MRPL20, PDE8A, BAIAP2, SLC1A2, CFAP96, ITPKA, ATP5F1E, NOTCH2, NME2, MTMR10, GPR65, TUBA8, ZMYND10, MAP2, FGD2, DNAI3, SEMA4B, CATIP, PFN2, TXNL4A, CHGB, TEX9, TOMM34, AOAH, PRDM16, ADD3, PJA2, PRICKLE2, MRPL57, TMEM125, ENPP4, MICOS10, ELAVL4, TOMM22, PPARA, ATP5MK, GFOD1, GOT1, EBI3, KIF13B, TNFRSF13C, KRT222, APOD, CACNB4, PTPN6, SPATA17, NR4A3, WDFY4, SF3B5, ABCA8, BOK, COL4A5, FOLH1, FCGR1A, CBR1, CCDC78, NDUFA11, LRP2, SCD, ATAD1, HCLS1, GABRB2, SPOCK3, PFDN5, OPRL1, CFAP53, PREX2, GMNN, KLHL29, STUM, ELFN2, SYNPR, PLD4, CACNG8, PSD2, CFAP45, NDUFB10, FEM1B, MAN2A1, ADGRA1, SPAG9, CCR1, CLDND1, CTSS, DAAM2, NDUFB4, ATP5F1B, KIF13A, ELOVL1, TCP11L2, PLXNB3, VWA1, RNASE1, SPEF2, NDUFA2, RFFL, PLEKHG3, SYT1, CAPN3, ANXA1, TNFRSF1B, DNAAF6, NEK6, TBXAS1, NCDN, PIEZO2, PACSIN1, FAXC, CELF2, MAP2K1, VWA5B1, FRMD5, MAPK4, NDUFB1, DNAI4, CDC42EP4, CSF2RB, MRTFA, SLC25A22, RTN4RL1, FBXW4, ROPN1L, POLR2K, RNF181, MRPS24, PSMD1, NDUFA13, NDUFB7, GRIN2B, NDUFB8, PIH1D2, PTP4A2, AK7, BRCA1, GJB6, ATP5MJ, TBC1D12, LY86, LINGO1, NRIP3, MYO10, MAL2, IKZF1, CHRM1, LRRC46, SH2D5, PSMA4, CACNB1, CNDP1, ELOVL4, SEPTIN3, B4GALNT1, DNAAF1, OPA1, MAP4, CKMT1A, PGBD5, TNPO2, ACACB, SMIM10L2B, EMX2, TOMM6, BICDL1, TSPAN15, SLC11A2, MUSK, EZR, COA3, EVI2A, DOCK2, TMIGD3, CACNA1B, RGS18, ACTR1A, GRAMD1B, NDUFB9, BDNF, LAPTM5, DRC7, FAU, DDT, CARMIL1, CLSTN3, DNAH11, SLAIN1, HOOK1, ATP1A2, EGFR, MYO1E, C1orf87, ATP2B2, DNAI2, EIF4EBP2, EYA2, TIMM8B, SLC16A9, SOX9, CD53, SLC17A7, KIAA0319, ALKBH7, SVOP, SPTSSB, RLIM, ATP6V1D, TTC6, PLPP2, CFAP73, ATP1B2, DIRAS2, ATCAY, SCIN, ADGRL1, MLLT11, DRC12, MDH2, RANGRF, SH3TC2, VSNL1, CCDC81, MAG, PNMA8B, ALOX5AP, ANKRD66, UNC13A, TMTC2, MAL, MRPL34, TSPYL1, ABCG4, PPP2CA, CERS2, MCTP1, CHCHD2, ZMIZ2, CELF4, FAM234B, ITGB2, ALAD, ERBIN, CFAP161, IL5RA, RBPJ, MAP3K9, MARCKSL1, SNX1, SYNE3, CFAP91, ENPP2, SLC2A5, PLD1, LRRC23, RTBDN, RFX4, NWD2, SOX10, MCU, CUEDC1, UQCRQ, CLTC, PIK3CG, DOCK8, COL9A3, VDAC3, CADPS, SDC2, SNX10, CAMK4, NKX6-2, CFAP144, CNTFR, OCRL, CAMK1D, ARAP2, CACNG3, NHERF1, PLCL1, NME1, SLC12A2, LILRB1, CHRM3, JUNB, STX1B, SEMA6A, CLCA4, RAB27B, NHP2, ADGRG1, FBXL16, FBXO11, DYNC1LI1, RANBP3L, MVB12B, RTKN, NHLRC4, RAB6B, SALL2, DYNC1LI2, FOXN2, CDK18, UNG, CCDC40, ODAD2, RFTN2, SV2B, ATP5F1C, FEZ1, MRPS23, SEPTIN7, RPS28, COX5B, S100B, PACS2, RAC2, C11orf16, BUD31, CARD11, EGR2, SLC1A3, LRRC71, APPL2, SYT3, NEK11, C1QC, NPTX1, MRPL27, SHTN1, RBFOX3, ADGRB2, SMDT1, DLG3, SNRPC, PTRHD1, MOG, MMP28, IMMT, ZCCHC24, SIGLEC9, P2RY1, WAS, PSEN1, COX6A1, LPCAT2, TMEM178B, ADAM23, HLA-DQA1, PLP1, GAB2, KIT, RAB15, PCSK2, KLHL32, PPP3R1, ABI3, ALOX5, MCL1, ZC3H7B, DOCK7, SMARCC2, SELPLG, CHRNB2, VWA3A, CDK14, UBL5, P2RY2, SDC4, RHOG, RNF13, CLEC7A, ZCCHC12, AGAP2, EFCAB14, RAB3IL1, ST8SIA3, CORO2A, FOSB, ZBBX, SLCO1C1, CYBA, ATP5IF1, RIMS3, DNAH5, PSTPIP2, ARHGAP44, GAB1, STMN2, TEKT1, CMTM5, MYO1F, IQSEC3, FGFR3, LRFN1, ITGAM, DENND4A, GALNT17, ASPA, ATP2B3, COX14, HAVCR2, RAB3C, SYNGR3, PLCG2, MYH10, CLVS2, LAGE3, MRPL54, AGT, TRIL, CFAP206, SLC4A4, CDK5R2, SNX6, KCNH5, TTC29, SYNJ1, IMP3, NADK2, TLR1, SCN3B, SPA17, FBXO41, LRFN5, RPL26L1, PTPRN, LRRC1, MAGEE1, DENND5A, ARHGEF3, ITGAX, CIBAR2, OPALIN, BMPR1B, PRKCE, ITGA2, MPEG1, IL18, ANXA6, LAT2, CD74, LGALS9, CDK19, MRPS12, ALCAM, AIF1L, HIPK4, RABL6, INPP5J, STON2, C4orf50, CNTN2, ATP1A3, GLI3, CYBB, RUSC2, LILRB4, CTNNA3, ATP5MC3, CLXN, PHLPP1, SPAG8, ENTREP1, HTR7, SNU13, SOX21, SRRM3, EFCAB12, PON2, MTURN, SDHB, VSIG4, GPIHBP1, CAMKK1, AHNAK, NDUFA12, RDX, MAP2K4, C1QA, CAPSL, ADAM28, FPR1, MYO18A, BBOF1, HDAC5, SNCB, KCNN3, CFAP52, UNC80, CFAP77, PADI2, SEPTIN4, ACSS1, ARK2C, ADARB1, NIPAL4, TMCC3, LRP4, SNRNP25, FGF1, RSPO3, P2RY12, AFF2, RHPN2, SUSD3, ATP5PF, UBB, PARK7, COX7C, TMEM130, TF, LRRIQ1, MINDY1, SNX3, EDF1, ALDH6A1, C6orf118, MTUS2, SERF2, UCP2, SLC45A3, CIT, USP33, ADGRA3, ETNPPL, GABBR2, SIGLEC8, SYN1, CFAP276, FAM81B, RAB5IF, PAX6, CA7, NDFIP1, BSN, AP3B2, BCAS4, MYL12B, AQP4, PPP4R4, ANKRD34A, CNP, NDUFA8, CCR5, RASSF2, FAM216B, NPAS3, SHANK1, CHGA, NR2E1, ATP5MC1, AHCYL1, VEZF1, CIMAP3, PRRC2A, GPR37L1, KLHL4, CACYBP, TMEM165, MAOA, POP7, NPC1, CTNNA1, TMEM176A, CLEC9A, TOMM7, DYNLT5, XK, CDKN1A, KCNAB2, PPP3CA, JAM3, HOXD1, ANKIB1, IFIT2, MIF, SULT4A1, TLR7, DYNC1I2, SLC9A6, STXBP1, HCN1, TP53BP2, ANLN, LPCAT4, KCNC2, HLA-DMA, CD86, GLUD1, HSPA2, AGTPBP1, RAP1A, ZNF664, ATF7, CDK5R1, MYORG, MSR1, FGF2, PON3, SUN2, HSPE1, NDUFA6, NUDT16, NCBP2AS2, DYNLL1, PLXNA1, NCF4, CD9, STOX1, GPRC5B, C7orf57, PTPN11, PRKAR1B, YWHAG, CHADL, FAM178B, ATG4C, URI1, PIPOX, CERCAM, SELENOP, TJAP1, MICOS13, MYRF, RNASE2, GAL3ST4, CDH19, FOXJ1, KIF3A, LRIG1, TMEM63C, ISLR2, PITHD1, DCDC2, RAB3A, MEA1, BOLA2B, COXFA4, PTK2B, MTLN, KLK6, SAMSN1, IP6K3, NAP1L2, DOCK1, TCFL5, LRPPRC, SLC6A17, CIMIP2B, ROBO2, ARMC3, NSF, IGSF21, VPS26B, SRRM4, P2RY13, PXK, HIPK2, MRPL51, DNAH9, USP54, RNASE6, GRM1, SH3BP2, TMEM232, ZBTB47, AURKAIP1, ZNF24, ADD2, TIMM17A, FHAD1, ATP6V1C1, ADHFE1, NCF2, SYBU, SHROOM4, JAKMIP1, FAM131A, DNAI7, FA2H, NDUFB6, UBE2QL1, MLC1, PYCARD, ATP6V1F, TLR4, PRRG1, EEF2, PRDX6, EPHA4, PPP1R14A, FOS, NMNAT2, WASF1, ATP5F1A, PLLP, SPAG6, PMP22, B4GALT6, NEFM, PCLO, FOXO4, CELF5, CHN1, CPOX, NDUFA7, NSMF, FBLL1, ADIPOR2, UFC1, PHKA1, PGAM1, HIP1, FAM167A, PAK2, CAMK2B, SLC4A3, PIP4K2A, UNC5A, CFAP107, DLGAP2, BIN2, TREM2, IL10RA, ZFP91, COX6B1, CNN3, ABHD17B, GRIN1, HEPH, DBNDD2, OTUD7B, SCN2B, RBFOX1, CD14, MITF, SCRT1, VAMP3, RBX1, LILRA1, TMEM258, SEPTIN10, SNAP91, TAL1, NDUFAB1, DNAH10, HTRA1, CSRNP1, TMEM63A, ACTL6B, RGS10, ADGB, SNAP25, TUBA4B, LST1, PLSCR4, NDUFB2, SLCO1A2, TMC8, TMTC4, RPP21, SLC2A10, SH3GL2, MLLT6, UQCR10, DLGAP1, GPR62, LRRC74B, CHRAC1, ANKRD40, C1QTNF8, RASSF9, HAX1, FAM222A, ATP2B1, MCM7, NDRG4, CLDN11, RBFOX2, ITCH, TMBIM1, DNAI1, TTYH2, SPMIP6, SMIM10L2A, PAQR4, THY1, SYT13, PHLDB1, MRO, NAA38, SLC25A23, CHD5, GRIK5, HLA-DRB1, BBOX1, SLC45A4, SOX8, FRYL, GABRA5, CAMSAP3, KIAA1755, FRMPD4, OTULINL, IRF5, KCNB2, CFAP47, ATP5ME, ELMOD1, UQCR11, TIMM23, HCK, NOP10, SNRPD2, BEX3, BLNK, RSPH1, FADS2, NEBL, ADORA3, AJAP1, KCNJ3, MRPL36, PSMA7, TBC1D30, WDR83OS, NELL2, CD37, NEDD8, FYB1, EEF1A2, ATP8A2, CPM, APCDD1, FIBIN, PCBP4, PHACTR1, SALL3, PLCB2, PPP2R5E, GALNT9, NR4A1, MILR1, IL17D, DNAH12, TMEM38B, GPR34, CYTL1, NEK7, SCN2A, FANK1, F3, SYN2, EFS, IL1B, TP53INP2, PCDH8, SCARB2, LIX1, IRF8, PLEKHB1, GLTP, NDUFS3, NCKAP1L, ADAM11, HLA-DMB, UBE2K, SIRT2, PSMD12, CAPS, RNF125, SMIM26, PBXIP1, FOLR2, GADD45B, WDTC1, HDAC11, PGM2L1, SALL1, LSM4, RPL27, CLSTN2, ICAM5, FBXO34, OPHN1, ZEB2, NDUFB11, COX6C, PRR29, COPS9, SNTA1, TRPV5, ATP5MF, NDUFS5, LAIR1, CCDC146, C10orf90, MARCHF10, TRIM37, KIAA1549L, CNKSR2, GDF11, SLC35A5, LARP1, RPL34, INA, SLC31A2, SEMA3B, C22orf15, LGR5, NRGN, SELENOH, TMEM87A, SMPD3, WDR7, CCP110, SCARA3, PRKN, TLR2, C21orf91, TTPA, ATP5PO, EPHA5, CCDC33, AMER2, CD84, MBP, MAP7D2, TCEANC2, ZNF146, KCNA1, TRIR, MAP6D1, S1PR5, LDB3, EDIL3, PEBP1, PLXNA4, GABRG1, WNK2, CD33, NCS1, TCF12, TIMM10, SMARCC1, NDE1, ST18, RALYL, DYDC2, CSF1R, SSR4, MED10, CYP27A1, CHD7, SYP, IGSF6, SYPL1, CNNM1, INPP5F, ATP5MG, PPFIA4, EGR1, SECISBP2L, ITGAL, ODAD4, GPX4, PRKCG, AREL1, KLF6, GUCY1B1, KIAA0513, PHPT1, TMEM123, TIPE2, MRPL55, SCAMP5, CCNL1, TMEM119, SLIRP, MOCS2, TP53TG5, SLC25A18, TFEC, RBM47, GLS2, GRAMD2A, FADS1, SYNGR1, CALM1, SERPINA1, HYDIN, UQCRH, TMEM98, FAM107B, GRK3, SPAG7, ALDH1L1, MS4A4A, TMEM256, GLS, CELSR1, CNTNAP1, FOXG1, ATP5PB, CYTH4, COPS4, NEO1, PET100, VWA3B, CDC42EP1, RTN4RL2, ATOX1, TBC1D9, SHANK2, CD36, TGFB1, GRAMD1C, GPAM, DNAH3, BASP1, FGF12, VDAC2, FCGR3A, PAIP2B, AAK1, GJC2, NPTN, C3, PLEK, PICALM, SPAG17, MTUS1, STMN3, PTPRC, HINT1, HTR5A, GPR37, ARHGAP31, KCNJ6, C11orf87, PRDX5, LIPE, PCDHGC5, CAP2, NME9

Column: 41398_2024_2968_MOESM9_ESM.xlsx-Sheet1-Unnamed_1; 41398_2024_2968_MOESM9_ESM.xlsx-Sheet1-Unnamed_9
Genes (1903): SMOX, TEX51, CDK5R2, ATF7, CIMIP2B, SNU13, SMIM26, PCSK2, KIF13A, PRR29, C1QB, ST8SIA3, CR2, HDAC10, FKBP5, HOMER1, PIH1D2, FAM167A, LILRB1, SNRNP25, ZNF445, SMIM43, BNC2, GJA1, SMPD3, C21orf91, HSPE1, TNFRSF10D, MYO10, ZNF230, OSBPL3, ALDH2, CADPS2, P2RY12, CHRM1, LRPPRC, GADD45B, RTBDN, PCDHA9, COX14, LHFPL3, DYNC1I2, CIBAR2, ATP1A3, PCMT1, GRIN1, MTUS1, ECPAS, ANKK1, RNF26, FOS, SIPA1L1, CAPN3, BABAM1, NCBP2AS2, SEPTIN7, BMPR1B, SEPTIN3, SAMSN1, DISP2, SLC44A3, NDUFB1, C4orf50, STUM, ZNF221, SNAP47, DIP2B, PLGLB1, LCP2, PCDH8, ARFGEF2, AP3B2, PTPN5, PHYHD1, ERMN, HARS2, TM9SF2, CACYBP, SDC2, MRPL51, NADK2, NEDD8, GRAMD2A, CLTC, SLAIN1, GPR37, ADGRB2, DRC7, MAP4K4, CELF2, RIMKLA, DNAI3, OR2H2, AGAP2, NPAS4, ARHGAP44, LRRC9, RASSF9, LHFPL4, CCDC68, MAPK11, CCR5, CNTFR, VCAN, C1QC, DISC1, TMC8, IMMT, OSTM1, DLG3, MEI1, SMOC1, PHLDB1, HCK, PTPN11, KLHL29, KIF3A, TSBP1, BUD31, ZNF502, GPAM, ESR2, FAT4, CFAP70, ID4, MYT1L, DNAH12, PCDHGB2, PROX2, XYLT2, STXBP1, ZDHHC9, FGF7, ATP5ME, CFAP300, KIAA1755, HAMP, NDUFB11, DEF6, NAA15, IQSEC3, MAGEE1, ZSCAN9, ECE2, BRCA1, SLC12A5, PACS2, UGT8, MEA1, AGBL2, BCAN, ZKSCAN4, AMIGO1, CFAP100, HCST, FNBP1, TLR7, CFAP91, SLC25A17, RTN4RL1, SCN3B, HDAC4, FGFRL1, UNC80, NCDN, PCDHA13, DYNC1LI2, COL9A2, USP33, CD9, ZFP91, KCNJ3, SLC2A10, CFAP206, PAK3, PLD1, SHANK3, CFAP161, FOXJ1, TMEM119, SYT4, WDR7, PSEN1, ZNF391, IK, A2M, REEP1, CMTM5, SEPTIN10, CKMT1B, MAP2K4, MIER1, NPIPB11, PET100, MICAL2, DALRD3, PLPP3, SCARA3, SNX3, CD86, ALAD, ATG7, SALL2, FBXO41, KCNA3, MUC12, AKR1E2, SYN1, DOCK8, C7orf57, CPOX, PSRC1, PRRC2A, POLR2K, RAB3B, NME2, ZBTB4, MRPL57, NKX6-2, IL17D, PCDHB9, CEACAM19, FGF2, CRELD1, CARD11, PCDHB14, MAP2, SLC45A4, BRINP3, CSF1R, BCAM, PCDHA8, CYFIP2, FGF1, RIMBP2, CHCHD2, ZCCHC24, KCNH5, CD8A, GLI3, SEMA3B, BTG2, RBFOX1, PLP1, ADGRA1, CCNE1, GUCY1B1, TMEM47, IFT70A, SIGLEC8, CD14, TSPYL1, ADGRL1, PTPRC, COBL, TTC6, GRAMD1C, AJAP1, DOCK5, FAHD2B, GALNT17, CCDC50, C10orf90, NPM2, PLPPR1, MRPL39, LPCAT4, KIAA0319, PREX2, RGS18, CYBRD1, FAM131A, TMEM268, IL1B, HLA-DRB1, C19orf53, C4A, ZNF165, FBXO44, ATP5PD, PSD2, IP6K3, AHNAK, KIT, LY75, PALD1, SMC4, HOOK1, SPPL3, TF, PPP2R5E, SOS2, ATAD1, TRIM26, NWD2, AMER3, PEX26, CDK14, TLR5, EED, PCDHA3, GPIHBP1, C3AR1, SNAP91, CFAP126, LIPA, BTN2A1, PRKN, ATP10B, ITCH, MRPL36, LDB3, NDUFB6, TMEM38B, AMOT, BOLA2B, TBC1D30, GEN1, IL5RA, SAPCD2, CCR1, HLA-DPA1, SIRT1, DYNC2H1, KCNA2, CFAP58, OLIG2, GLUD1, ANXA1, RABEP1, TRPV5, MYL12B, NCKIPSD, SYPL1, CUEDC2, CAMKV, SHANK2, CD4, TMEM25, FBXO10, MAL, SNRPD2, NDUFA2, ATP5IF1, RDX, SCN8A, CALM1, KIF26B, GABRB2, CLSTN3, PLEKHB1, LSM4, SLIRP, PADI2, SDHB, CCND2, NDE1, TBC1D12, MAOB, RTRAF, WDR93, BTK, UBB, ETNPPL, KCNB2, PPFIA4, TIMM23, FYB1, FBXO34, ISLR2, NDUFA7, VAMP3, DMRTC1B, MICU3, TMT1A, SNX6, SF3B5, PNMA3, MUC17, C1orf162, NKX2-1, LRFN1, LIPT2, DOCK4, MTLN, GHRL, CSF2RB, TGFBR1, MRPL48, CHADL, MERTK, STAB1, ICAM1, PGBD1, MLLT6, SHISA5, STOX1, EXOC5, CHM, HLA-DQA2, CERS2, SORCS3, HPRT1, KCND3, SDC4, STAU1, H4C2, IL4R, RAB3C, MCM7, TOMM34, MAP4, WASL, SLC1A2, PPP2CA, ANKUB1, ZNF146, HYDIN, SH3TC2, BBOF1, SBNO2, CTNNA3, SLC45A3, DNM1, IRF8, COX4I1, ADAP2, PIPOX, LDLRAD3, CTNND1, ADGRG1, ODAD1, MARK1, CIT, POP5, URI1, MAST1, CCDC78, WASF1, MAPK12, SLC45A1, CCDC122, CCDC146, PGM2L1, HAX1, TMEM231, EGFR, TUBGCP6, PLCXD2, FEM1B, TCFL5, GRIN3B, LHPP, CYBB, CNN2, POP7, GAB2, SNX1, SNTA1, LRRC71, MTURN, ATF3, ZMIZ2, TIMM8B, BBS2, RLIM, ITGA11, BICDL1, GRK3, COX6C, TMC7, PSMA4, ATP5MC3, HOXD1, RAC2, WDR38, CCNO, VSIG4, SOX21, EIF4G3, ITGAM, LPCAT2, PTPRN, FNDC5, CFAP43, AREL1, CD40, NEO1, ZHX3, IL10RA, CAND1, HLA-DQB2, ADRA2B, DNAH5, PFDN1, SRP19, TMEM80, HLA-DRA, PPP3R1, SHTN1, TSPAN15, P4HTM, CYP2D6, ZNF660, BEND4, CFAP46, SMAD4, CLEC2L, INPP5J, RHOU, SCD, RASA4, CNTN2, GABRG1, C11orf16, HMGN4, IGSF21, IER2, DNAI7, NPIPB3, TUBA4B, KIF5B, PGBD5, HIPK4, SLCO1A2, FAM216B, RUNX1T1, MDH2, GJB1, TMCC3, ADHFE1, HLA-DQA1, NAA38, ROPN1L, FGFR3, CATIP, S100B, ATP13A2, ANKRD27, AQP4, CAPS, ANKRD40, ARHGAP31, NDUFB7, CDC42EP1, H4C11, TRIM41, SMARCC1, TEX14, RAB15, CCDC60, NEFM, SELENBP1, CCDC25, RNASE2, PDCD5, CAPZA1, ENTPD4, PEBP1, PTPN6, PAK2, SMIM10L2B, SLCO1C1, ZNF501, MRPL35, L1CAM, TMED7, AKR1C2, FOXN2, MYO1D, ANKRD18B, NDUFS6, FRMD4B, NECTIN2, FHAD1, SCARB2, HEPH, UQCR11, SH3PXD2A, SLC2A5, CMKLR1, STMN2, FOLR2, FGF12, ZNF404, RANGAP1, AQP3, UBE2K, ATP6V1C1, MAN2A1, EPHA4, CBR1, WDR35, ATP6V1B2, GMNN, TMEM33, ENC1, ST6GAL2, PCARE, NMNAT2, RGS19, DNAH2, MRPS5, CYP21A2, THSD7A, GMPPB, EMX1, STAU2, NPIPB12, SV2A, FCER1G, KATNB1, PNMA2, OLFML3, QKI, RBX1, LRP2, OTX1, MCF2, ATOX1, DYDC2, BTN3A1, CDK19, NELL2, ATP5MJ, FAM81A, ITPR1, SYT5, DNAAF3, SLC7A11, KRT222, ATP5MG, PSMC6, ELOB, SHANK1, TAF6, GM2A, CFAP73, OTULINL, CFAP47, MARCKSL1, CASP4, RARRES1, ACOT11, ATM, STOML3, NCKAP1L, LRRIQ1, RAB3IL1, KCNJ6, TRIR, SPTSSB, CDSN, PLEK, SGMS1, C1orf87, LYSMD4, SNCB, CENPM, NR4A3, GRM8, NDUFA12, AFAP1L2, SLC43A1, APPL2, CASP1, VPS26B, EIF2B2, NHERF1, FAU, EMC3, CCDC175, BLNK, ATP2B3, RSPO2, MYORG, PRDX6, ENO2, ERBIN, NOL6, ZBBX, BTN2A2, PXK, ST18, SYBU, HSPA2, TBC1D9, GLS, PFDN5, CDC42BPA, DRC9, RPL34, KCNAB2, PSMB6, CACNA1B, LAMTOR5, UPK3BL2, GRAMD1B, GPR158, CD44, THOC2, RHPN2, PON3, IARS2, AURKAIP1, HLA-DMB, PCDHA7, SCRT1, NDUFS3, MS4A7, GK, NDFIP1, DCDC2, NAPB, PHKA1, PTRHD1, DYNAP, OPA1, B3GNT7, NAP1L5, FIBIN, C11orf87, CTSS, KIF1C, CNGB1, TOMM6, PSMB10, FAM124A, PITHD1, HPR, MOCS2, CHN1, SRRM3, PHLPP1, GABRB3, MED23, SEL1L, CHGB, ACTR1A, OSMR, ZNF322, PCSK6, MRPS12, PRAM1, KCTD16, B4GAT1, DRC12, PTK2B, RHBDF2, CFAP45, SLC4A4, MINDY1, LARP1, SRA1, PLEKHG3, MRPL54, KLHL32, SLC22A14, MITF, SHROOM4, SLCO2B1, FRMPD4, ATP6V1D, NME9, ATXN10, LAMB2, CERCAM, PPARA, CLEC9A, RHOG, TNS3, CHUK, MAF, TP53TG5, UCHL1, LY86, B4GALT6, UFC1, TCF12, HTRA1, C22orf15, ZKSCAN3, OLFM3, PTAFR, TBXAS1, PPIA, FBXW4, B4GALNT1, DENND1A, MAP6D1, CARD19, RPS28, RNASE1, NPAS3, FOXO4, RAB27B, RBFOX3, KLHDC8B, RSPH1, H2BC5, RTKN, TMCO6, NDUFA6, CFAP157, ITGAL, EFCAB12, GPR34, TMEM125, PRDX5, XK, WDR83OS, NPIPB4, NDUFB2, PIANP, GRIK5, RNASET2, BASP1, H3C6, NUDT16, SMDT1, PAIP2B, CIMAP3, PPP3CA, SLC44A1, RFFL, GABRG2, EBI3, SLC35A5, PAQR6, ZC3H11A, IFIT2, VWA5B1, SSTR3, ZNF474, MAP2K2, NDUFB8, ATP5PF, GABBR2, FEZF2, ATP5F1C, EGLN1, RANBP3L, APOC2, DCC, LILRB4, IL15RA, PLXNA1, TLR1, ELMOD1, PTPRZ1, OPRL1, ARF3, BCL11B, NDUFC1, DYNLL1, ATP13A5, UNC5A, KCNK7, CHD5, EFCAB14, POLR2L, ADD3, FHIP2A, PCDHA10, ADD2, TTC32, MTHFD1, STXBP5, RBPJ, CFAP53, DNAJB2, LHX9, FAXC, MBP, MET, RPL26L1, WBP2NL, COX6B1, MYO5B, RAB6B, HLA-DOB, NPTN, NEK7, CELF4, C1QTNF8, CA7, TNPO2, PARVG, ZNF284, YWHAH, IST1, ATP5PB, NEK11, CFAP107, BMPER, DLGAP2, DLG4, ZNF224, NEXMIF, OGDHL, SELENOO, MCU, DAGLA, ATP1A2, UBE2QL1, SH3GL2, CHMP3, CDH9, FMNL2, EVI2B, SYT13, PPP3CB, NDUFA8, ETAA1, ATP5MK, PRSS35, HDAC5, JAKMIP1, TPRG1L, HBEGF, ATP5F1A, HPGDS, SPATA2, GABRA1, STT3B, MICOS13, PLSCR4, INA, TJAP1, ANKRD34A, PHF10, ICAM5, NPC1, MYRF, ALOX5AP, CLEC7A, BLOC1S1, VWA3B, NSG1, MICA, RUSC2, KIF21A, B3GLCT, AMT, FERMT1, TLR4, MARCHF10, ADAM11, NCF2, SCN2A, ZCCHC14, SUN2, S100A11, ELOVL1, FADS2, SNX22, ALOX5, DNAH17, ENTREP1, NME1, WDR6, COA3, OPALIN, MLLT11, NR0B1, PAX6, FLI1, GLDN, AOAH, JAM2, SYNGR1, MTUS2, CYP27A1, MMP28, LPIN3, PCBP4, PHYHIP, NEU4, VSNL1, SOX8, PREX1, MUC6, COL9A3, CR1, TM4SF1, TBC1D10B, CHRNA2, CHRAC1, ARHGAP45, ZNFX1, ADORA3, COX7C, AIF1, COX8A, CCDC40, CPM, WDR47, ITGA2, RPP21, RASGRP3, ATP2B2, TMBIM1, SYK, ARCN1, DENND5A, LIN28B, SIGLEC9, CDK18, SPAG6, KLHL4, PPP1R14A, UNG, NEK5, TBCD, HNF4A, NOTCH2, PCLO, ATP5PO, KCNC2, SPEF2, FGD2, SYNE3, HAVCR2, POM121L2, TRMT61A, CACNG3, LGR5, KIAA1549L, POLR2J3, CCBE1, ELOVL4, NPR3, IFI30, PPP4R4, NUDT2, DNAH10, AGT, DCAF4L1, SPAG7, DNAI2, MRPL27, SMARCA4, ZC3H7B, RPAP3, TEX9, OPHN1, CFAP144, MRPS23, UNC13A, RIMS3, ASB13, CAMK1D, MOBP, PDE2A, PLPP2, NAP1L2, RMND5A, EDF1, ACSS1, LIX1, EDIL3, NDUFAB1, COQ5, FBLL1, TMEM123, ADAM28, EYA2, ODAD2, SMIM20, PEX1, PTP4A2, PAPPA2, ARHGEF3, SMC3, TTC29, CAMK4, PRR18, HLA-DMA, VWA3A, NDUFB9, TCP11L2, CREB5, POLR3H, BEST4, F3, TMEM232, GPR37L1, FAM120AOS, FEZ1, BPNT2, GRM1, SLC17A7, RAB3A, ZNF852, DYNLRB2, SCN1A, EPDR1, SPATA17, ITGB4, CD37, CDK5R1, FGF6, MYL6B, CNN3, MCTP1, C1QA, KLF16, NPIPB5, GLRB, TMEM167B, DAG1, CDK2, LAIR1, SYNJ1, CAMSAP3, ATP5MF, NR2E1, ABCG4, DRC1, ARHGEF9, TMEM258, CAP2, TP53INP2, TMTC4, LYVE1, DPY19L1, SLC18B1, MRPL20, PCDHGC5, NHLRC4, SUSD4, CD53, CPNE4, APCDD1, MRPL34, SERPINA3, ZNF536, DNAH11, MCL1, UPF1, COX6A1, SLC25A23, SLC31A2, LST1, MAK, BOK, CAMK2B, SLC9A6, CAPSL, MARVELD3, RTN4RL2, RAB5IF, KCNAB1, CDKN1A, HOATZ, EIF4EBP2, GPR4, ELFN2, GOT1, WNK2, COPS9, CPNE9, SMIM35, PTHLH, SAPCD1, CACNA1E, LPAR5, AK8, CCDC170, TCEANC2, FBXL16, ZSCAN26, PRRT2, ANXA6, NDUFA11, ATXN7L2, LLGL1, ATP1B2, P2RY13, CHRNB2, CLDN25, EFS, CFAP276, GFM1, ATP13A4, COL4A5, MAP3K9, DRC3, ANKRD66, YBX3, FAM81B, NCS1, CD74, LIMS2, SLC4A10, ZKSCAN7, SELENOH, HTR7, UBE2V2, MAOA, GCNT4, PGAP3, NET1, GPR62, ACTL6B, BCAS1, FAM227B, GJC2, NICN1, LGALS9, COX5B, CTNNA2, S1PR5, BCL2L2, KITLG, SRRM2, H4C12, ZDHHC5, KCNIP2, SHISAL1, YWHAG, PPM1E, TYROBP, SAMD5, ALCAM, MAST3, MIF, SCIN, MS4A4E, CDC42EP4, CSRNP1, PREPL, TNFRSF13C, PCDHB16, DOCK2, VDAC2, FOXG1, FBXO11, CD93, INPP4A, SLC1A5, TTYH2, SLC12A2, ENPP2, EDNRB, PGAM1, SLC6A17, RALYL, SYN2, IGFBP3, PRR5L, COX7B, MYO1F, MAPK10, LAMP2, MAPK9, ZNF155, TMEM161B, CLDND1, CNTNAP1, SYNE2, CEP41, ALDH1L1, NPFFR2, MYOG, DDX27, HIP1, RSPH4A, MRPL55, DDT, AMOTL2, GPR65, UQCRH, PLAAT3, STAR, ZNF24, PPFIA2, TMEM35A, SPMIP4, FCGR3A, AFF2, ADRA1D, GPX4, NEK6, PIK3R5, TRIM44, GPRC5B, EEF2, PON2, ARL4A, DTHD1, CSPG4, AEBP1, SNRNP70, BTN3A3, TUBA8, PCDHB7, CFAP96, RNASE6, IL17RC, ITPRIPL1, VWA1, TOMM22, SUSD3, CYB561D1, DAAM2, RASAL3, SLC25A3, TOX, TIMM17A, CELF5, C4B, KCNC1, NPDC1, P2RY1, SNAP25, APBB1IP, HPCAL4, TRIM59, SH2D5, ZCCHC4, PLLP, ALDH6A1, TMEM256, PCDHA2, SNRPC, PRDM16, ARF1, RGS7, NOP10, TMEM63A, PRRG1, TAL1, MLC1, MPEG1, AGTPBP1, BEX3, IGSF6, LPAR1, SLC16A9, ZNF19, TMEM67, FAXDC2, UQCRQ, KCNQ2, DENND4A, PDE1C, P2RY2, IFI16, WDFY4, RBM47, SYT1, PVR, MRPL14, SALL1, MYT1, DIRAS2, ARMC3, ATP6V1F, ARAP2, AK7, GABRA5, DOCK1, PRKCG, RAP1A, OTUD7B, POGK, CLVS2, NSMF, MDH1, DLEC1, NTRK2, CADPS, FANCD2, TMEM165, NRIP3, TREM2, FPR1, SH3BP2, AHCYL1, IMP3, TIMM10, EIF4E, STIP1, HIPK2, NDUFS8, CD33, MAPK4, RFX4, SHISA2, ATP5MC1, MYO1E, CLDN11, ATP5F1E, C3, RPL27, APOD, ZSCAN31, SYNGR2, BCAS4, DTWD1, INPP5F, ACACB, PSORS1C1, CIDEC, CDH19, TMEM98, EIF5A2, EVI2A, HCN1, MAG, IRF5, MAP3K19, ANP32B, GRK4, SSTR2, MS4A4A, PIP4K2A, ZNF664, MOG, CENPB, LRIG1, KIF13B, RNF141, STX1B, PCDHA4, KIAA1143, TRIAP1, MVB12B, TBX5, GFAP, THY1, CARMIL1, TTYH1, ELAVL4, KDM3B, TMEM178B, C6orf118, SLC24A4, IL18, RNF125, TRIL, CSE1L, GPRASP2, ADIPOR2, MRO, MSL3, DBNDD2, TFEB, USP54, IKZF1, UNC119B, SYNPR, TANGO2, MSI2, NEGR1, CORO2A, EIF3K, RFTN2, WSCD1, ADGRA3, CFAP77, SELPLG, EGR1, PHACTR1, RSPO3, PRKAR2A, SYT3, NEBL, CD84, SPTLC2, AIF1L, ST3GAL6, WDTC1, PLD4, CCNL2, ATP8A2, SPAG17, SPOCK3, PLCL1, TNFRSF1B, WIPF1, ZBTB47, ADARB1, NHP2, LAT2, TASOR, HINT1, POLR2E, SSR4, SMIM10L2A, LIPE, GFOD1, BDNF, ERBB3, APOC1, VRK2, GIMAP4, NDUFB4, CYTL1, KLF6, RPS6KL1, ZCCHC12, GATC, BBOX1, RPL24, RNF175, CSDC2, MOSPD2, TMTC2, ZMAT2, ARK2C, RASSF2, XRCC3, GJB6, MSR1, L3MBTL2, CLXN, CACNG8, CAMKK1, RAB14, TMEM130, CFAP52, GAB1, HACE1, SIRT2, TMEM63C, OCRL, EPHA5, HDAC11, CLU, ZNF184, MCHR1, ANLN, BLM, COXFA4, NEFL, RIOK3, HLA-DOA, KIAA0513, SLC48A1, SATB1, MS4A6A, DNAAF6, DSTYK, FCGR2A, MUSK, PDGFRA, LILRA1, RBM14, LRFN5, EFHD1, CMTM7, DST, PARK7, PSMA7, ABCA8, ADCYAP1R1, MUC3A, SERF2, RUNX1, CFAP65, PIK3AP1, CPEB3, RNF13, RERE, ODAD4, RBM6, MPPED2, MYO18A, FGF9, TBR1, TMEM87A, LRTM2, PLSCR1, NR4A1, SERPINA1, PSMD1, FRYL, LAMTOR4, FAM234B, NSF, MLH3, PDE8A, NDUFS5, SYP, FLRT3, GDF11, GALNT9, SNX32, CFAP299, RABL6, PSTPIP2, KCNA1, PCDHA12, NINJ2, SULT4A1, RNF7, IL1R1, BIN2, FANK1, NIPAL4, TNR, APLNR, AMER2, CKMT1A, GRIN2B, SPMAP2, MYH10, SPTBN2, SLC47A2, ADAMTS9, CALML4, NPTX1, ZNF621, FAM178B, COX7A2, SPMIP6, ATP6V1A, NR4A2, TRIM37, MICOS10, LACC1, FOLH1, RNF181, DLGAP1, EZR, BTN3A2, SNX10, MAP2K1, PIEZO2, CX3CR1, CLCA4, LRP4, ATG4C, CFHR4, UBA52, SLC1A3, ADAM23, MRPS24, DYNLT5, BAIAP2, ABI3, PAQR4, DNAI4, ITGAX, PCDHB5, CD68, STON2, PJA2, PCDHAC1, JAM3, CD36, SPAG8, PFN2, CCDC33, SPINT4, NRGN, ABHD17B, TCF19, LAPTM5, ALKBH7, PLCB2, VHL, FBXW5, UBL5, SPAG9, LRRC46, PRKAR1B, SLC7A9, FA2H, SPA17, ASCC3, TANC1, RBFOX2, DOCK7, WNK1, ATP2B1, SLC25A12, LAMTOR2, SLC30A9, CYBA, PICALM, DNAI1, MILR1, CELSR1, PYCARD, SOD1, ROBO2, TDRD9, ACADS, PHF24, FADS1, VAPA, KAT2A, SRRM4, CTNNA1, SMARCC2, CARNS1, FGFR2, GLS2, CHD7, LXN, CCP110, ATP5F1B, CNKSR2, SHISA6, CNNM1, VWA7, CNP, MED10, PLEKHH1, PBXIP1, AHSA1, CACNB1, MOB3B, TLR6, SALL3, CYSTM1, SV2B, STMN3, PIK3CG, SEMA6A, SOX9, ITGB2, PACSIN1, SLC25A22, UQCR10, FGF8, KCNQ1, CUEDC1, ATCAY, ASPA, LRRC23, SEPTIN4, POLI, SEMA4B, MOAP1, FOSB, VEZF1, RPS21, GLT1D1, SYNGR3, GSTM1, IPO11, FCGR1A, GPR17, BCHE, MTMR10, CAMK2N2, C16orf95, MAP7D2, ARHGEF37, PCDHB10, CNDP1, PGP, DNAH9, DGKK, SECISBP2L, NDRG4, CLEC2B, TEKT1, GAL3ST4, NCEH1, NDUFA13, CLSTN2, ENPP4, VARS2, ADGB, LIMA1, PSMD12, SLC4A3, PRP4K, PMFBP1, MNS1, OTOA, PLXNA4, CD300A, OLIG1, GSDME, LAGE3, CYTH4, FBXL4, TP53BP2, EGR2, RBM39, TXNL4A, SCAMP5, PNMA8B, CLCN4, ROGDI, CYP7B1, GOLIM4, DYNC1LI1, WAS, MRTFA, GLTP, TTBK1, RANGRF, LMO3, GNPAT, ZNF197, MLKL, SOX10, LRRC1, SASH3, HCLS1, CCNL1, PLCG2, EEF1A2, FRMD5, TGFB1, NDUFB3, ANKIB1, SVOP, NCKAP1, GSTM4, KCNT1, CHGA, FAM107B, PACC1, NRXN2, CACNB4, TTPA, SLC15A2, SYT7, CUTA, SPOPL, REEP3, TMEM151A, NDUFA1, SEZ6L2, ZNRF3, SCN2B, TWF1, ADGRD2, PMP22, KIAA0040, EMX2, TIPE2, NDUFB10, UCP2, TSPAN18, GAL3ST1, PRKCE, PCDHA11, AVL9, SOX6, MAL2, SEMA6B, JUNB, PRICKLE2, TOMM7, LRRC74B, LINGO1, SMIM12, KLK6, SLC5A9, CFAP54, LUZP1, ARHGEF26, ROMO1, ZMYND10, VGLL4, SF3B1, C12orf43, CCDC81, VDAC3, AAGAB, ZEB2, FAM216A, DNAAF1, INAVA, ITPKA, RUNDC3A, COPS4, TLR2, PHPT1, SLC11A2, KEL, AAK1, ZSCAN23, TFEC, SLC25A18, HTR5A, NCF4, SELENOP, BSN, RGS10, TMEM144, PAPLN, AKR1C1, CACNG4, DNAH3, TMIGD3, CTSA, CHRM3, PLXNB3, AFF3, TMEM176A, KCNN3, FAM222A, AQP7
